Source: Rummagene, which extracts columns of genes from supplementary tables. Genes are given as human symbols even where the study used another organism, and not in the table's order.

Genes (12): ADGRE1, CCL2, CEBPA, CEBPE, CXCL8, FABP4, IL6, MMP3, NAMPT, RETN, SLC2A4, TNF
Column: pone.0000031.nxml--Gene_Symbol
Caption: standard RETN Gene Expression Assays developed by Applied Biosystems with other resistin TaqMan constructs (**Table 3**)  Common Principle of the Over-Exon-Boundary Location of Probe in Reference Gene Expression Assays (GEA) and Primer(s) in our Custom TestsRETNCEBPEEMR1IL6IL8TNFCCL2MMP3PBEF1cSLC2A4CEBPAdFABP4

Paper: PMC1762367
